Source: Rummagene, which extracts columns of genes from supplementary tables. Genes are given as human symbols even where the study used another organism, and not in the table's order.

Genes (612): ABCC8, ACADL, ACP3, ACSS1, ACTA2, ADAM23, ADAM7, ADAMTS3, ADAMTSL3, ADAMTSL5, ADCY10, ADCY7, ADD3, ADGRD2, ADGRL2, ADH1C, ADM5, ADORA2A, ADRA2A, AGR2, AGT, AK5, AKAP12, ALOX12B, ALS2CL, ANKRD29, ANKS1B, ANO7, APC2, APOD, AQP3, ARAP3, ARC, ARG2, ARHGAP31, ARHGEF3, AS3MT, ASPHD2, ATG9B, ATP1A3, ATP8B2, BACE2, BCHE, BCL11B, BEX5, BHLHE41, BMP7, BMPR1B, BRCA2, BRSK2, BST2, C1QL4, C5, CA12, CA13, CABP4, CACNG4, CADM1, CADM2, CAMK2B, CAMKV, CARD9, CAVIN1, CBY3, CCDC146, CCDC191, CD163L1, CD24, CD274, CD55, CD99, CDC42EP1, CDH3, CDK18, CDK6, CENPV, CFAP69, CHRM1, CHRNA7, CHST2, CLIP4, CMPK2, CNGB3, CNNM1, CNTN3, CNTNAP3, COCH, COL12A1, COL16A1, COL4A2, COL9A3, COLGALT2, CPAP, CPLANE1, CPQ, CPS1, CPT1C, CRISP3, CRYBG2, CSTA, CTSC, CXCR4, CXXC5, CXorf49, CXorf49B, CYFIP2, CYP1A2, CYP1B1, CYP27B1, CYP4F8, DCBLD2, DCHS1, DDO, DDX3Y, DDX53, DDX60, DEFB132, DENND2D, DLG2, DLX1, DMC1, DNAJC15, DNAJC22, DNALI1, DOC2A, DOK3, DPP4, DSC2, DSE, DSEL, DUOX1, DUSP9, DZIP1, DZIP3, EBF3, EFCC1, EIF1AY, ELAPOR1, ELAVL2, ELF5, ELOVL2, ENO2, ENPP3, EPHA3, EPHA7, EPHX1, EPHX4, EPS8L1, ERFE, ESPN, ETV1, F5, FABP6, FAM110C, FAM13C, FAM81A, FAR2, FBLN1, FBLN2, FEV, FHOD3, FIGN, FJX1, FMNL2, FMO5, FN1, FOXB2, FOXD1, FOXD4, FOXD4L4, FOXD4L5, FOXD4L6, FOXG1, FRMD3, FRMD4A, FRY, FSCN1, FUZ, FXYD5, FZD4, GABRE, GAL, GALC, GALNT12, GALNT14, GASK1B, GCM1, GDPD5, GGT1, GGTLC2, GJB2, GJC1, GLDC, GLI3, GLYATL1, GNA14, GNG4, GOLGA4, GPC3, GPC6, GPER1, GPR156, GPR158, GPRC5C, GPT, GRB14, GRIN2C, GRIN3A, GSAP, GSN, GSTA1, GSTM2, GTF3A, GUCY1B1, H2AC8, H2BC21, H3C13, HBQ1, HES1, HLA-DMA, HLA-DMB, HLX, HMX1, HNF4G, HOXA10, HOXA11, HOXB7, HOXC8, HOXD13, HPGD, HPSE, HS6ST2, HTR3A, ICAM1, ICAM5, IFITM1, IGF1, IGF1R, IGF2BP3, IGSF21, IKZF3, IL27RA, IL6R, INAVA, IQUB, IRX4, ISL2, ITGA2, ITGB4, ITGB7, KALRN, KCND2, KCNG3, KCNH2, KCNK1, KCNK5, KCNK6, KCNMB4, KCNN1, KCNQ2, KCNQ5, KCP, KDM5D, KIRREL1, KLF7, KLHL35, KLK15, KLRG2, KRT73, LAMA3, LAMB1, LAMB2, LAMC3, LCK, LFNG, LGI2, LHX6, LIFR, LIN7A, LIN7B, LINGO3, LIPG, LNX2, LONRF2, LPCAT4, LPL, LRG1, LRRC39, LRRC7, LRRN1, LTBP1, MACROH2A2, MAGEA1, MAGEA10, MAGEC2, MAGED4, MAGED4B, MAP1LC3A, MAP7D3, MARK1, MAT1A, MBNL2, MC1R, MCTP2, MED12L, MEIS1, MFSD2A, MID1, MINAR1, MKX, MLKL, MLXIPL, MMP16, MSI1, MT1B, MT1F, MUC4, MYB, MYLK, MYT1, NBL1, NCAPD3, NECTIN3, NEFL, NES, NEURL1, NEXMIF, NHLRC1, NHLRC4, NINL, NKX2-2, NLGN4X, NLGN4Y, NNT, NOSTRIN, NPR3, NPTX2, NRP1, NRXN3, NUDT11, NXF2, NXF2B, OPRK1, OR51E1, ORM1, ORM2, P2RX7, P4HA3, PAGE1, PAK1, PAM, PAQR5, PAQR7, PAX1, PCDH11Y, PCDH20, PCDH7, PCDH9, PCDHB13, PCDHB14, PCDHB15, PCDHB2, PCDHB4, PCDHB5, PCLO, PDE3A, PDE4A, PDE4D, PDE6B, PDX1, PDZK1IP1, PGBD1, PGLYRP2, PHF11, PHLDA1, PHLDA2, PIK3AP1, PIK3IP1, PITPNC1, PKNOX2, PLA1A, PLA2G3, PLA2G4E, PLA2G7, PLCH1, PLEK2, PLEKHA4, PLGRKT, PLOD2, PLPP4, PLXND1, PNLIPRP3, PNMA3, POMP, POTEF, POU4F1, PPFIA4, PPIC, PRAC1, PRKCA, PROCA1, PROCR, PRPH, PRTG, PRXL2A, PSTPIP2, PTN, PTPRM, PTPRR, PYGL, QRICH2, RAC2, RASAL3, RASD1, RASL11A, RBPMS2, RCSD1, RDH16, RELN, REP15, RGL3, RGS2, RHOBTB1, RIN2, RINL, RIOX1, RIPOR2, RLN1, RLN2, RND3, RNF150, RPS4Y1, RTN2, RUNX1, S100A10, SACS, SAGE1, SAMD5, SAMD9, SCARA3, SCARF2, SCRN1, SDC2, SEMA3C, SEMA6A, SERPINE2, SERPINH1, SH2D3A, SH3BGRL, SH3BGRL2, SH3PXD2A, SH3RF3, SHFL, SIPA1L2, SIRPA, SKA3, SLC16A3, SLC1A1, SLC1A3, SLC22A10, SLC22A3, SLC25A43, SLC26A3, SLC29A1, SLC2A13, SLC2A5, SLC36A1, SLC39A8, SLC45A3, SLC7A5, SLFN13, SLITRK3, SLPI, SMARCA1, SMYD2, SOHLH2, SOX11, SOX7, SPART, SPHK1, SPIC, SPMIP4, SPTBN5, SRRM3, SRSF12, SSBP2, SSTR1, SSX2, SSX2B, ST6GAL1, ST6GALNAC1, STAG3, STEAP4, STOM, STOX2, STX19, SUSD1, SUSD2, SYT17, SYT4, SYTL2, TACR2, TARP, TBL1Y, TBX15, TBX5, TCERG1L, TCF4, TCTN1, TENM1, TENM2, TEX15, TFF2, TFPI, TFR2, TGFB2, TGFB3, TGM2, THBS1, TIMP2, TLE1, TLL2, TM4SF1, TM4SF18, TMEFF2, TMEM121B, TMEM145, TMEM150C, TMEM158, TMEM216, TMEM229B, TMEM243, TMEM37, TMEM45A, TMEM92, TNFAIP2, TNFRSF10C, TNFRSF14, TNFRSF18, TNS1, TNS2, TOX3, TPBG, TPM2, TRAF5, TRIB2, TRIM2, TSC22D3, TSPAN7, TSPY1, TSPY10, TSPY2, TSPY3, TSPY4, TSPY8, TTC9, TUBA1A, TUBA3E, TUBB6, TWIST1, UGT2B10, UGT2B11, UGT2B15, UGT2B17, UGT2B28, UGT2B4, UNC5A, UNC80, USP9Y, UTY, VCY, VCY1B, VGF, VIM, VSTM2L, VWDE, WNT8B, XKR6, ZBBX, ZC3H12C, ZC4H2, ZIC5, ZIK1, ZMYND12, ZNF132, ZNF135, ZNF253, ZNF334, ZNF385B, ZNF418, ZNF442, ZNF502, ZNF506, ZNF552, ZNF555, ZNF556, ZNF560, ZNF605, ZNF625, ZNF665, ZNF667, ZNF671, ZNF676, ZNF677, ZNF681, ZNF728, ZNF763, ZNF772, ZNF844, ZP1, ZSCAN18, ZYG11A
Column: pone.0090002.s009.xlsx-Sheet1-gene_short_name
Caption: Our analysis resulted in the identification of 703 differentially expressed genes (**Table S6**)  List of 703 genes that are differentially expressed between LNCaP and C4-2B cells.(XLSX)  Click here for additional data file

Paper: PMC3938550
